Gene lists read by software from the paper's tables and supplementary files (Rummagene). Names were converted to human gene symbols, whatever the organism studied; row order is not kept.

Genes (2416): DDX27 PRRC1 CHURC1 BOLA2 RBBP5 CHAD AMMECR1 ALYREF ACADVL MT-ND1 MRPL49 NOP10 PRIM2 EXOC4 GOLM1 PSMA4 GALNT4 POP7 ANAPC13 HNF4G EBAG9 PSME1 CBX3 PRDX4 NUP37 SCART1 STARD7 PLBD2 RPL8 PTTG1 MAD2L1 TRAPPC5 MCM4 EHHADH TMEM117 SURF2 FLAD1 ADCY5 ZNF280C ZNF526 DDX49 FAM111B PSMA7 MRPL16 C8orf76 SDC1 CA4 SCGB3A1 PAK2 XPOT GTF2E2 EMG1 TFDP1 TOP1 LSM14B SSR4 TYMS SUCO TMED4 SKA1 BAK1 RBM41 EBPL DNPH1 CSAD BANF1 CAPZA1 POLR2D XPO5 MDK HNRNPA3 MRPS12 MORN2 CTRC PLEKHA8 ANKRD36 SMUG1 EFTUD2 TMA16 DDX21 CCDC167 TNFSF10 KARS1 GTSE1 CD164 CCDC86 PDCL3 MUSTN1 ALG5 ARMC1 PPP1CA MRPL22 YIPF2 DUS4L PSMB1 DTX2 ZRANB3 NSMCE2 ADHFE1 USP44 SNRPB TRIP13 POP4 CDCA4 SNX8 GSPT1 ERCC8 MAPK6 GALNT1 GNPDA1 CDC25C RPL35 RPA3 GINS1 RAN RRS1 GOLGA5 DNAJC22 DDX1 CCNB1 RNASEH1 SEL1L3 MTX1 PPP1R14B PHAX STT3A EIF3B POT1 VPS25 SEC14L2 TACC3 RTCB RTRAF TARS1 SNAP29 UBE2F TRIM28 PIGT PRRG2 TSG101 ADNP MKKS MRPL15 MRPS23 NME2 HOMEZ NCAPG2 LEPROTL1 RBBP9 PHB2 CBX8 CIB1 C8orf33 CD47 MANF KBTBD7 PRR19 WDR5B MAD2L2 DNAJC10 TMEM256 GNG7 ZNHIT3 WDR3 CD320 C17orf58 RANBP1 DCAF7 RSPO3 CASK NHP2 CREB3L4 MAPKAP1 RNF34 ABHD17C RPL19 CENPI UBE2S LRRC42 ATP6V1G1 CBX2 FAM184A PIGF PHF5A NDUFB2 RAMACL RSL1D1 NTPCR COA1 YKT6 WDR89 TRIAP1 SRM HNRNPU ADAM33 GSR MPZL1 NDUFA13 SNRPD2 SLC39A11 TOMM20 RPS2 TCF3 NAT10 RAB8A CYB5B HSPE1 ZNF574 USP18 COA6 PRC1 WRNIP1 POLR1H ZDHHC20 EIF2S3 HK2 MRPS34 SDF2 ZNF581 PPP1R1C ORC5 ST14 RAE1 ALG10 NIPSNAP1 RTKN KPNB1 PTGES3 ATAD5 TRIM32 RABEP2 SPCS2 PCBP2 TSLIG3B ZNHIT1 ATOX1 TTPAL COX7A2 UBFD1 TRHDE ANP32E SLBP MYH11 HELLS ZNF593 NICN1 CALR BUB1 LGMN SLC16A1 CRNN POLR2J SKA3 FTSJ1 CKAP5 SUPT16H RRM2 ALG14 STEAP1 ACLY MED1 MRPL51 TMEM54 COP1 PLK1 ATP5MC2 SNX6 ERAL1 H2BC12L METTL5 PEG3 MMS22L WDR12 YJEFN3 DBF4 FIGNL1 ZCCHC9 MAN1B1 GPHRA CDCA7 DLGAP5 POLR2G MRPS2 TSEN34 RNPC3 RPL18 DPH1 MOB1A STK16 METAP2 DRAP1 ZBTB24 LMTK1 CYRIB NUP93 RPL30 AIG1 OAS1 PIGK KICS2 H2AZ2 ZNF670 ZNF107 ANKH RUMY2 GNL3L ZNF627 ACTG1 MRPS33 CACNB2 PDRG1 POLD2 CCDC90B GOLGA8A DFFA COMT SMARCE1 RPL39 TSSK6 ANK2 MMP15 PMM2 MED19 PALS2 NXPH4 GGPS1 PHB1 DPY19L4 CHCHD5 ATXN10 ITFG1 TREM2 MXRA5 ACKR1 MCCC2 CCZ1 PRDX3 LGALS3BP PRDX1 KIAA1143 CDC123 POLR2H GMDS HS2ST1 MYL2 RAD23B XYLB GTF2E1 MZF1 AGPS YIPF5 AMACR RPLP1 FKBPL CENPA LENG8 RBM8A SNRNP70 EMC4 NUDT1 C9orf85 NUP155 PSMA5 ARHGAP33 TUBA8 THNSL1 ART3 UBE2T MLEC BLOC1S4 MPLKIP COMMD5 PEX13 DDX41 KCNQ4 RPL29 TIMELESS NSFL1C SLC35B2 ADIPOR1 CENPE TMEM167A WDR74 HMGN2 PRMT6 FIBP FEN1 TFAP4 SHISA2 SWI5 NTAQ1 SSR3 TMEM120B NOB1 NEDD1 HOXB7 RPL36A RPS8 RFC2 TAF7 UBE2L3 UBE2C PSAT1 EIF4E FBXO45 SHLD1 SIL1 THUMPD3 SOX9 DTD1 EIF3C KIF20A CDKN2A GNL2 RAD1 SLC39A7 SASS6 PEX12 PLA2G7 ORC4 TSKU IFT52 TGS1 RAC1 MED29 NMB MAP3K13 SMC2 TCTN3 ZCCHC7 YRDC UQCC4 TACO1 YY1 SERPINH1 MTURN NAIF1 CTCF DSG2 CLK4 UBD MAPRE1 NR4A1 TST SMS DERL1 NRBP2 LSM1 BCAP31 ZNF668 NUTF2 COX6B1 FAHD1 HAUS8 SPINT1 OAS3 RAB22A VIP TRIM66 CATSPERH VAC14 TRAPPC2L PRPS1 FSAF1 STRA6 PRR11 CLNS1A NEK2 MYL1 ATP5ME ACTR2 TBL1XR1 MOCS3 HLCS LYPLAL1 NUP107 SLC35B1 FBXO5 GORASP2 PIK3R2 ROMO1 ST13 EDF1 DPH5 PUS3 FGF17 LYRM4 C6orf62 CAPRIN1 ECHDC2 RIOK2 PPIH SMC3 ACADL GEMIN6 NDUFB3 EIF4A3 RCN2 RALY CDC5L CLPB RPS17 CCT5 GANAB C1GALT1C1 CHAF1B VCF1 CHTF8 IQGAP3 PRSS53 GCC1 PLEK2 GTPBP10 FZD6 TUBB PES1 MAL PET117 ATP5F1C UBE2Z MAN2C1 TXNDC17 SUMO2 ZNF367 SYCE3 CENPO RRP1 RUVBL1 PRPF6 TLCD3A LACTB2 GNG10 NOL11 RBM18 NUDT15 PGAM5 GOLGA8N PNO1 CTSC EPHB2 THG1L SAC3D1 MRPL43 GNA14 RPL17-C18orf32 FAABTP RPL12 CDKAL1 WDR77 UBQLN1 TNPO1 MTAP GTF3C4 MMP11 DDX28 TFB2M LSM8 ISG15 SLC25A39 YIPF6 CCDC180 HMBS EME2 NIPSNAP3B COL3A1 PCNA RRP7A H2AZ1 OCIAD2 EIF6 P4HA1 GATC RAD51AP1 POMK PRKDC C5orf22 MAD2L1BP RPL7L1 SYNJ2BP-COX16 SLC9A7 CENPQ HMGB3 SFR1 SIGMAR1 DYNLT1 RGN RGS11 CLIC1 SLC61A1 PSPH MEX3D ZNF468 TBC1D7 TGIF2 BPHL GOLGA8B NUCLEOLIN MED18 SLC39A3 MIX23 B4GALT7 RBMX2 LBX2 C4orf46 SRPRB EXO1 DLAT RPN2 UTP23 RBM27 AGPAT5 BET1 RPS4X SEC23IP SAPCD2 FBXO6 NCAPG AP5M1 ABT1 BPNT1 SAP18 ERGIC3 MT-ATP6 TOR3A ZPR1 RPIA CFAP91 SGCG H3-3A NME1 MYL7 MYH6 TRMT112 MRPL40 CDKN3 CDCA3 HNRNPAB RPL7 MRPL24 EPB41L3 FXYD1 PSMB4 CHEK1 PNPO NCSTN RNF2 GSTCD GPS1 IPO7 YARS2 ULBP3 ZW10 MT-CYB GMCL1 BRD7 BECN1 NARS2 NDC80 SPRYD4 MRPS18A LONP1 DAP3 RDM1 TCP1 KDELR3 RDH11 PLOD1 ZNF471 NPIPB5 VRK1 JUP GNPNAT1 MGAT4B MYBL2 SPC24 SRP9 UCHL3 ERLIN2 MICOS10-NBL1 PLA2G4B RPL37 FAU OR2I1 SSB FOXM1 CKM COMMD3-BMI1 TMEM187 NOP16 RRP15 CCDC43 MALSU1 GGH VMA21 YWHAZ SLC25A1 NOL10 UMPS ENOX2 C6orf120 PPM1G PFDN4 CKAP2 VKORC1L1 KLHL41 ZC3H15 COMMD9 RHPN2 MPHOSPH10 EIF1AX CDC73 G3BP1 HDAC1 CCNC GRSF1 SLC25A34 POC1A DR1 EPHB3 DGUOK RPP21 ATP5MF EFCAB11 BRCA2 RNF181 BEND3 CXCL10 ADCK2 HSBP1 KLHL12 SLC1A5 ASF1B HSPE1-MOB4 RBL1 COX6A2 THOC3 IZUMO4 LCMT2 RPL22L1 VPS72 GH1 CBX7 NDUFA12 DDIAS LANCL2 RPS19 KIF20B TRIM73 IMPACT NDUFB4 SNRPD3 MBTPS2 TAX1BP1 CEP41 DHFR METTL6 ABCA5 TMEM102 UQCC3 AURKB COA3 VTA1 SEC22A PDCD5 MGAT5 CYC1 PIGP LMNB2 RPS7 PKNOX2 CANT1 MGST2 EIF2AK2 SNRPC COPG2 NMRK2 ATP13A3 MKRN1 KIF14 RPL35A TFAM B4GALT1 MSH6 RPL28 ANKDD1A COPA LLPH MTFP1 CUTA H3-3B NIPA2 GM2A BIK IARS2 TMEM106C PHYHD1 ULK1 HELZ2 ATG5 ORMDL3 CENPM EARS2 TFDP2 PRPF4 LSM12 KLHL7 PFDN6 METTL1 PSMD3 MMP9 SLC25A17 CNTN3 MYCBP TARS2 TIMM50 DDB1 METAP1 ANXA7 NANP KEAP1 HAT1 TYW2 YWHAQ NMD3 NTMT1 CKS1B ANP32A TUBA1B APOBEC3B HNRNPR SC5D ATG101 RCN1 CDCA5 DENR EIF4E2 CCT4 NIT2 NPM3 LRPPRC POSTN NUDT4B NRAS SAYSD1 RHEB SPR PSMD10 CENPT PARN C9orf78 ABRACL PBK NDUFB6 CIAO2A TRAF7 JMJD4 RUMY4 NAGA DPP3 COPB1 PPP1CC COPS8 CHEK2 PILRB KLF8 PABPC1 ARL1 NELFE SORD LIG1 EIF2A RRP36 AMT OGFOD3 TMEM33 MT-ND3 MRPS17 DNAJC19 AVL9 RAB3IP EIF3E PLAAT5 NMRAL1 DCTPP1 ALG1 TPRKB ZBTB33 KNOP1 RPS29 KPNA4 USP14 POLDIP2 TMED3 DNASE2 BCCIP NLE1 GLO1 TPCN1 RPS3 YIF1B MFAP2 CTHRC1 PIGU GNAI3 ECD TMEM97 RCC2 ZNF28 RNASEH2A ABCF2 DDX56 SLC2A1 EIF3J PHYHIP TICRR MCM5 MRPL42 GDI2 ADSL DCPS FERMT1 SMC1A C1QBP SNRPD1 MED20 STIL SDAD1 NUDT5 CELSR1 EXOSC5 ADCY6 ACBD3 FGF10 ATF1 RIMS4 SERINC5 SLC33A1 EIF1AD RPAP3 ARHGAP20 ZNF92 DCK LRRC8D CPSF2 MAGEF1 PARS2 KNSTRN PTBP3 THAP1 PI4K2B STAC2 PLP2 RAB11FIP3 UBE2W GTF2A1 MNAT1 ZBED1 ADO PPP2R5E CIAO1 PSEN1 C2orf92 CLDN12 IFI6 FBXW9 LRRC58 DCAF12 ERGIC2 CTRB2 LMNB1 GNG4 RPL15 CAND2 MRPL57 ENY2 KLKB1 TMEM50A FOXRED2 RAD18 NACA JMJD7-PLA2G4B COPS5 RPS16 GLE1 GTF3C6 ZNF544 MINPP1 NUDT8 RXYLT1 DPY30 FAF1 BRAP NDUFB11 ZBTB9 BCL10 PSENEN METTL2A RPS11 CDYL DTYMK DARS2 TP53RK ITGB3BP FLVCR1 PHF20 SCAMP1 MAST3 TMEM161A SRP72 ZNF687 RABL3 LYN ARHGEF39 TCF19 KIF18B PPHLN1 MRPL35 SDF2L1 DEPDC1 RYR2 EIF2AK1 TNNT3 OSTC CSNK2A1 CYP2E1 PLGRKT CDCA7L TMBIM6 SERF2 TIMM9 ESCO2 YEATS4 PTGER3 WDR75 RPS21 NPM1 SPP1 RXRG URB2 UNG TGDS PDCD10 FARSA HJURP LDAH ASF1A SHMT2 WDR46 PEX7 BCL7A SF3B5 VAPB GPD2 TOMM22 DIABLO PMS2 CENPN BYSL LCLAT1 SHCBP1 ZNF622 NAALADL2 CYP46A1 SLC7A11 ENO1 GPATCH2 SLC25A27 ABCE1 NUP35 C1orf53 GPN3 RPL27 GTPBP4 EEF1E1 TIPRL HNRNPA1L3 RNF20 KLHL8 TUBG1 CCDC117 HIBADH AIMP2 RPL31 LIN9 GLMP ORMDL2 PSMA6 NDUFS6 TTK FAM32A HSP90B1 FAM110A TCEA1 PRKCI EIF2S1 AJAP1 RAD51 UCHL5 ZMPSTE24 RPS3A AP5S1 AZIN1 LAPTM4B RPP25L MCUR1 RMI2 TMEM209 ATP5MC1 TTN TIGD2 NCAPD3 ZNF217 SSR1 SMARCB1 TALDO1 ACACA PMAIP1 CCT3 NR2C2AP MIS18A BPNT2 SINHCAF INTS7 CKS2 MCM3 SSNA1 ALG3 ING2 FAM120A TMEM101 LRRC39 TMEM186 MRPL48 RBM24 PAIP1 ZNF766 GFPT1 PTPMT1 PRORP NAA20 DDX18 ABHD10 PRDX2 RPF2 YIF1A C19orf53 LYRM2 SLX4IP SLC25A40 MRPL37 SIKE1 EPRS1 SH3BP4 NACC1 GARS1 PSMC4 SLC39A9 DIAPH3 FUCA2 DNAAF5 KHSRP ADH1B RFC4 SLC52A2 STX6 ADRM1 CCT2 ATP5MG PNPT1 CCNB2 BID H1-0 CENPK COX17 ZBTB6 COMMD8 SCFD2 EXOSC4 SLC44A1 MARS2 KIF2A SRI CORO1B ANAPC11 ARCN1 BACE2 RBX1 SAR1B TUBGCP6 TM9SF2 ZP3 TIMM8B COMMD1 ATP6AP2 C14orf119 NNAT ERH MRPL52 DEPDC1B MARVELD2 NDE1 CKAP4 GINS4 AK2 MOB4 CENPP VPS35 PRPF38A ATAD2 MTIF2 MRPL44 RPA2 RPL6 CBX1 ZNRD2 BACC1 ODC1 NIF3L1 BLM SFXN1 MCM8 MRPL11 CDC25A CHAC2 CHAF1A APRT HSF4 CTSD CRCP TMED9 RBM12B PDCD6 PPP1R11 DNAJC21 LMBR1 DPH6 RAMAC DTWD2 GSTM5 DHX32 TEX30 UQCRC1 PLK4 EBP NDUFC2 SF3B6 UBE2I ATP6V1E2 CORO6 CNOT6 STAG2 AMY2A NPIPA2 NME1-NME2 BCAS2 EEFSEC MEST MAGT1 SEC61G LAMP2 HDAC8 FBL MRPL4 CCNA2 ACP1 ARL5A MT-ND2 MEAK7 NAA15 ZDHHC5 APOOL MKI67 NDUFAF6 CHPF2 VPS33A TRIM26 ZNF3 F11R MRTO4 GPR160 CEP20 C11orf98 ZNF148 CCT7 BRIP1 SELENBP1 BRCA1 CASP3 ACTN2 RUVBL2 GET3 SNRPB2 RPS18 MSH2 TDP1 EBNA1BP2 UQCC6 CMTM6 COX16 LFNG PPP4C PRMT3 APH1A GPHRB FAM199X SLC35A2 ANO5 HSD3B7 SF3B3 TM2D2 HES6 DNAAF10 EIF3H SPDYE3 AIFM1 KTI12 MIMS2 NDUFA9 INIP RFWD3 SYAP1 PGA3 TMED7-TICAM2 ZNF260 TBL2 IMMP1L POLR1C MTCH2 SYT15 GSS CLTC TATDN1 DUSP11 ETFB PGA4 TSFM ZNF138 TSNAX KCNAB1 TSR1 XPR1 AGAP6 ICMT MTFR1 TRAP1 PRIM1 PDK4 EME1 PLXNA2 CCDC51 SDHAF3 INTS5 SNTG2 MSH3 PLIN4 CENPH HLF POLR2K HTATSF1 PLAGL1 LIG3 IPO4 NLN MRPL27 RACGAP1 FAM222B TTI1 EIF3D DTL GGCX LSM2 RPL10A SNRPG CSTF2 CLPS TMEM9 TIMM10 TXNDC12 NOL7 GLOD4 RPUSD2 YES1 RPS10-NUDT3 EIF2B2 ATRN ZBTB12 NOS1 RAP2B KIFC1 RFT1 APBB1 NANS RPP40 CCDC47 SERBP1 TMEM123 SYN2 RPS15A CFL1 TP73 NCBP2 SND1 UBAP1L SMARCC1 NPIPA5 SURF4 PIGN PSMA2 METTL21A TMED10 ITGB4 PALM ATAD3A MARCKS ETV4 AJM1 CD276 CDC42 BTNL9 HDGF XRCC5 EMC1 BIRC5 HSD17B10 ZBED8L BLOC1S3 UTP18 FARSB ZNF268 AURKA DNAJB11 PPP1R8 KIF11 DIP2B CES4A TIMM13 DHCR7 LMAN1 NOP14 SIPA1L3 DNMBP G3BP2 SOX4 BUB1B HEATR1 ZSWIM1 CHPF KIF4A FAF2 LYRM9 HSPA13 POLE2 OBSCN AGAP9 RRM1 GAR1 KIF18A ERICH6B COMMD4 SLC7A5 H2AC13 NDC1 CCDC134 YIPF4 CHMP5 GGCT ENTPD7 METTL18 YTHDF1 BORA MAPK8IP3 JAGN1 KRABD5 PDIA4 CSTF1 PAFAH1B2 IRAK1 HNRNPF POP1 CENPU MYDGF TMPO SF3B4 TRAPPC6A ARPC1A GART CHID1 SETD9 STOML2 HSPD1 KRR1 NAA50 TMEM14B ARPC3 GSTP1 ALG10B RAB7A ADPRS CFAP70 PUS7 CERS6 H4C11 RAB10 MEA1 NOX4 SNRPF CPA1 CACNB4 SSRP1 KPNA2 RNF141 WDR43 MTDH P2RY6 E2F5 PHF14 PLAU NOLC1 FBXL4 RNF26 AAGAB DCTN5 DOLPP1 MTHFD2 CCDC34 SFTPC PSMD11 MRPS28 MORC4 EZH2 NKAPL KCTD5 PDZD11 SLC35A3 IER3IP1 THOP1 PPIL1 ZNF48 ZSWIM3 ACTL6A PIGC CHD4 RRP9 SYNGR2 MIEN1 UMAD1 RUMY1 NFKBIE TRUB2 TOR1A UBE2N POLE3 COQ2 DGCR2 ALDH18A1 DCLRE1B HGH1 NUFIP1 SMARCA4 UBA52 SRSF9 SLC7A1 HNRNPA1 MDH2 PYCR1 USP39 PSMC2 NOPCHAP1 THBS2 ATP5MF-PTCD1 TMEM208 XRCC6 SUV39H1 HARBI1 TAF1B HDAC2 MRPL13 ISG20L2 MRPL50 MAGOHB CAND1 DNTTIP1 RMI1 RFC5 BNIP1 WBP11 MRPL36 ATF5 GRWD1 MYCL INCENP GALNT10 MAN2B1 ZNF669 UBE2E3 CCDC137 PIGW RPGRIP1L TAF1A MYOM2 TMCC1 NSUN2 TMEM230 HPS3 HPS6 PDIK1L YIPF3 DNAL1 MRPL17 PET100 USB1 PPIB NEU1 CTBS CENPF ZFP64 LRR1 HNRNPC G2E3 DCUN1D1 PIGY ZNF146 RAD21 PALB2 TET3 CA9 WDR62 NKIRAS2 PPIF SRXN1 UTP25 PIN4 SSBP1 SEC61A1 RSRC1 SRRD KDELR1 CETN3 LTAP1 KDM4A GPN2 COL1A1 ARMC10 HCCS CCNE2 DTD2 PSMG1 S100A2 PTDSS1 RPAP2 TMX2 GALNT2 TMEM69 BEGAIN EIF4EBP1 RPL37A HMGN1 MCM6 DHX9 ZNF74 TRAM1 TP53 SNRNP40 RHNO1 CFAP68 MGAT2 TCAP MAGOH PPIA SYNCRIP GINS3 NIFK CFAP44 NSDHL ITGA11 HSPA5 TGIF1 PARG ARMC6 RCC1 TFG NXT2 HSPA4 ZNF408 FAM220A POLR1A CCDC138 TPX2 SLC30A6 CISD2 PSMD8 NDUFA7 BLOC1S5 PSMF1 C5orf15 GPR19 TXNL1 POLR1F DDX54 ADAM10 TBCA RRP1B TM9SF4 ACBD6 CDCA8 LONRF2 TMED2 ZNF714 PTGDS ZWINT PA2G4 MRPL45 EMC10 BOLA3 COQ5 FAM153A NUP210 NELFCD PAXIP1 UCK2 MRPL53 HHATL ARL6IP1 CPSF3 UBAC2 MTHFS IGSF9 CDH1 ZBTB35 URI1 TRMT9B ZNHIT2 TUBG2 DUSP14 MANEA NUSAP1 PKMYT1 ERP29 HYOU1 GID8 SGPL1 TSPAN6 DERA EIF3M BLNK NABP2 PSMD14 FANCD2 GLRX3 RPE GSTZ1 NUP88 AATF FAM193B GNL3 GPN1 SPRTN EDEM2 YAE1 TBL3 VMA12 NEK6 LSM14A PDIA3 STAMBP ZNF540 MAZ ZWILCH TRAIP ZNF786 SCCPDH LSM7 DEPDC4 CXADR DCAF13 USP10 TMEM87B METTL2B FSCN1 NUDT21 XRCC2 ADGRG1 ZFP69B MT-ND5 CANX MARCKSL1 EIF5A SERINC2 OST4 CTSB NEIL1 VARS1 WDR76 SMG8 SPAST ARF6 UBL5 CLXN PLIN3 AP3M1 ISCA2 ASCC3 MMACHC DSCC1 C16orf95 MRPL30 LYPLA1 OXLD1 COA4 IMP4 DPM2 CSE1L ALKBH4 HM13 FBXO4 WDHD1 NCAPH PAFAH1B3 CHCHD2 PANX1 LSM5 IPO9 TUBA1C HACD3 KDM1B CEP55 ZNF572 KIAA2013 UBIAD1 PTRH2 NEIL3 STAT1 TUBE1 FADD B4GALT4 RIC3 ANLN POLR3C MTHFD1 MRPL9 ZDHHC4 REST BRMS1 KIF2C ZSCAN2 LCN6 PARPBP TMEM177 TOMM40 COA7 APBB3 NUDT19 GBA1 LDHA ZDHHC12 PLIN5 NETO2 CRLS1 SLC67A2 SUMO1 NUP42 DAD1 MRPS26 PSMG3 TMEM41A AGA NSL1 TMEM68 COIL TMEM216 BCDIN3D RAD51B ECT2 CNTNAP1 GADD45GIP1 FAM187A FN3KRP TMEM106B SPTY2D1 PMEPA1 GCSH MCM10 MANEAL HROB MRPS18C TMEM185B LIPT2 POLR3K KDELR2 MGME1 LOXL2 CHCHD1 RPS24 PREB STARD10 NUBPL H2AC11 GTF2A2 YTHDF2 RPA1 GAS7 TIMM17B MRPL19 FAAP24 MRPS18B ANKRD22 MND1 PSMB3 SLC35F2 LEO1 GOLPH3L C15orf40 KIF23 CRIPT ELP4 STYXL1 COPZ1 HSPA9 BOLA2B TTYH3 PUF60 XTBD1 TRIB3 TRRAP FLRT2 METTL13 SLC16A3 TTC27 BZW2 DTX3L BUD31 CKAP2L PAK1IP1 POFUT1 MASTL RPS13 SPG21 LSR MIEF1 CLCN3 FANCI VMA22 PSMB6 CELA3A TMEM258 NFYA RNF19B TRMT61B SPDL1 OGT HNRNPK LMO3 FUT8 ARHGAP11A ZNF706 MELK GFER RPL26L1 PDCD2 TXNDC5 GPT CHRNA5 SRD5A1 VOPP1 LAMTOR2 SEC23B GUSB KHDRBS1 EFNA4 PAQR4 GOSR1 SCAMP3 TTLL7 FIRRM RPLP0 PSMB5 ILF2 LSMEM1 ANKRD24 ZNF398 NUS1 GOLIM4 POLR1B CDC6 ACTR3 CSTF2T FANCF CAD MRPS35 POLR2E RERG TOP2A ZBTB41 TRMT5 GALNT7 PSMD9 MORC2 TGIF2-RAB5IF USP5 CPXM1 FPGT STIP1 CCT6A MIMS1 MPG BMERB1 KRTCAP2 ZNF576 IFNGR2 CDK4 C1orf74 NENF SNX4 XIAP ZDHHC9 OIP5 BZW1 TMEM60 MIOS B3GALT6 H2AC17 CDK1 SFRP4 EI24 TMX1 RAB4A TMSB10 SUZ12 ERCC2 ITPA TTF2 MRPS7 UGGT1 UFSP1 MT1M CPSF6 SLC35F5 ADAMTS8 SKA2 RTCA KIF15 GINS2 DRG1 TXNDC9 CDC20 FBXO22 PDAP1 DHRS13 MEX3A PPT1 YME1L1 RBBP8 GEMIN2 PAICS SLC50A1 TRMT6 SPC25 COX7A1 SPMIP6 ZNF93 PEX10 NMI COPE MCTS1 MRPL47 BCL2L12 DARS1 MRPL12 TSN SMARCAL1 NCAPD2 POLR2F VBP1 CENPL ZNF845 HNRNPL DDOST IDH1 ACTA1 ZNF695 UQCC2 PTMA DAP RBM34 ADK MRPS30 PGGT1B TMTC4 LSM4 TBKBP1 ZNRF2 RPL24 PDCD2L MIF CGAS ZNF664 MCM2 PRELID1 MTERF3 TMEM237 PSMD5 PRKCSH PSME3 RPS20 PHF6 BTF3L4 C11orf58 TFCP2 LRRC59 FABP3 ZNF480 APEX2 UHRF1 CENPW RUMY3 ATIC RBIS UBE2K ABCA10 NPY1R PSMD12 TIMM23 SLC35E1 H2AX COX20 UBE3C KIF22 CINP CLPTM1L API5 GAPDH CHRAC1 PDCD11 EXOSC3 MAGED1 CCT8 YWHAE GMPS AVEN ENOPH1 DDX52 PYCR2 ATP5PB F2RL1 SQLE TMEM14C MED28 EEF1D SEPHS2 RNF40 MRPL3 RBM12 P3H4 ZNF623 ATRAID SLC16A11 ERLIN1 SDHC SNED1 DHX40 SMYD3 CNPY2 SNRPE E2F3 PIGM CBFB DCLRE1A EIF2S2 GFUS DHRSX DNAJA3 SUV39H2 AAMP DKC1 SRD5A3 GTF2H3 TRIM24 ASPM HNRNPUL1 SUMF2 HACD2 TMEM38B APMAP ELAVL1 COPB2 CASP6 TKFC CPNE3 PGRMC1 TSEN15 TMEM248 AKR1A1 FAIM DOLK NUDCD1 PRMT5 DNAAF2 ZBED4 PYGM GRPEL1 SDSL MYO1E GOLT1B PACC1 FBXO28 MEAF6 COPG1 TRAF4 TMEM182 IFIH1 ZNF277 ALG8 MMADHC DCUN1D5 TOP1MT RPS9 MRPL18 MRPS11 MRPS15 TOMM5 TLCD1 ALG6 LRIF1 NDUFS1 CHRD UBA2 COX7B NSUN4 GDF10 DNAJC14 BICD1 KDM1A CTRB1 B4GALT3 HUS1 PPAT E2F6 CLP1 MCM7 ACACB TVP23B TAF10 NDUFB5 PPA2 TRMT10C RPN1 SPTLC1 NTHL1 APOC2 RPL36 PATZ1 SSR2 SMIM15 PARP1 PTK7 LRRCC1 JRKL TIMCC GLB1 FCF1 EIF4G1 TWF1 ZNF281 SLC30A5 TMED1 NUDCD2 GALNT16 IFT56 SEPHS1 SF3A3 LZIC RFC3 STMP1 EEF1G PPP1R1A E2F7 BRIX1 TNPO3 TNFRSF21 C3orf38 PIGX TK1 NDUFAB1 SMOX AMY2B MRPS24 SET PSMB2 CHMP4B CHAMP1 ME3 PLAGL2 RABIF TSPYL2 NOC2L RCAN2 UTP14A CAMK2A SDE2 TOMM6 TSLIG3A RPLP2 SUB1 MRPL14 APEX1 TIGAR COPS6 BOP1 FAM174C CBX4 POMP SUMO3 MRPL21 CNOT11 PCCB TERF1 ACOT13 PSME2 CTSV PPP1R3C CNIH1 WDR4 LMAN2 MAP2K6 ORC1 CRNKL1 BCL7C POLR1G XRN2 ALKBH2 USP1 TM9SF3 XRCC4 TIMM8A LCN10 DSN1 DDR1 PEX2 ATP2C1 EEF2KMT SCN2B BCKDHA HDIP1 TOR1B NUF2 ELMOD2 GDAP2 NIP7 CXCL9 WDR83OS H2BC12 TMEM223 TEFM SLC25A5 RPL38 MTFR2 STAU1 TROAP RPL27A MRPS14 PARK7 CAAP1 FAT1 MRPS16 PDIA6 SKP2 TUFM TIPIN SLC39A6 C11orf24 CDRT4 TMEM147 MARVELD3 MMP7 DERL2 RBBP4 SUPT4H1 GPRASP1 ZDHHC11B IL4I1 PSMB7 BRCC3 CDK7 TMCO1 RPF1 EXT2 NUP62 WFIKKN1 OLA1 PNPLA7 ATPSCKMT ACY1 ZCRB1 RAB2A KIF26B AP1S1 TRPV1 CDC45 CDT1 VANGL1 AHCY HMMR CNIH4 CACNB1 ITIH4 ATP11B AIRIM TCF20 SHQ1 EIF3I RWDD4 RPS10 CDCA2 METTL9 HSF2BP SLC25A15
Column: mmc3.xlsx-A_-_scDEGs-Unnamed_1
Caption: Supplementary material

Genes (636): PRKCE CHL1 CASK ITGB6 ADAM8 EPHB1 NFX1 MYO1G SIGLEC1 MBD3 ITGA5 CDH1 ITGAM SMAD3 CEBPB JAM2 SMAD4 OMG PAX8 NFKB1 SP2 HEY2 FOSB EPHB3 ACTB EPHA8 HCK FBLIM1 ETV6 DAB1 CENPT ZFPM2 ITGB4 CDH10 FLOT2 MYH9 ICAM2 PSTPIP1 FERMT2 LAMB1 PIK3CG COMP ROCK1 MEF2C ETV5 TCF7L2 GPNMB MYL9 PRRX1 SP1 ITGA1 RXRA CDH17 DPP4 SPN LGALS3BP NPHP1 PATZ1 CX3CR1 ITGAX PTPRT CD4 MYH10 FOXD3 CEBPA NKX2-5 CCL11 TFAP2C SRC KIT NR1I2 FOXO3 CDH11 ITGAL FREM1 ABL2 PTPRD TRIP6 PTF1A PDPN KMT2B NR2C2 DSP ELK1 THRB PDGFRA CTNNA2 IL1B ROBO4 IRF6 F11R TCF4 NCOA1 BCR TFDP1 PALLD POU6F2 TNR SALL4 LILRB2 GATA2 NR3C1 LRG1 NR0B1 VTN ITGB1BP1 CD22 IKZF1 TNXB CBLL1 RAC1 GTF3A CTNNB1 MUC4 PLAG1 CREBRF SMAD5 SOX3 DOT1L TP63 CD2 EGR4 SOX10 TEAD4 TFAP2A ETS1 ITGA3 SRCIN1 EPHA1 JUN PSEN1 ITGB3BP FAP VDR YBX3 GFI1 VCL CEACAM8 AJUBA AHRR MEF2A CTNNA1 CEBPE ZHX2 OLIG2 EFNB2 PIP5K1A CDH3 THBS3 PLSCR1 TNF GATA3 SPP1 SPON2 MITF ITGA10 LAMB3 CDH5 MEOX2 RORC CLDN4 GLI3 BRAF HES5 SNAI2 COL18A1 FLNA ANGPT1 ADAM9 TNFAIP6 ILK TFEB CD63 HBP1 EEA1 TCF7L1 FZD7 PLXNB3 INPPL1 CD93 TCF12 EPHA4 PLEK ETV4 TMEM8B YBX1 ITGB3 JUND EFNA1 RXRG CD200R1 PTPRC FOXK2 KLF5 CTNND2 KCNIP3 SAFB2 CDH2 KMT2A ITGA6 TRPM7 COL6A3 MADCAM1 GP1BA MYL12A ITGB1 CD34 ARHGEF7 PPIA E2F1 DCC LAMA3 MAG PIK3R1 NFIA MTSS1 GLI1 DPF3 LAMC3 STAT4 RELB PIP5K1C HIF1A LAMA2 HNF1A FOSL1 ZBTB33 ACTG1 STAT1 TBX21 COL7A1 ALCAM CREB1 ROBO1 THBS1 FREM2 ZNF148 LAMB2 TCF7 SMAD1 CLEC4M ZEB2 CDK5 PPFIBP1 RARG BCAN STAT5B AHR TEAD1 IKZF3 PPFIA1 NPHP4 LAMC2 MTF1 TTF1 ZNF639 FOXM1 STAT2 TGFB1I1 COL5A1 DMRT1 PEAK1 VCAM1 STAT5A STAT3 S100A8 NRP2 RUNX3 TGFBI SNAI3 DLC1 ZEB1 ITGB2 LEF1 MPL RAC2 HNF4A MUC16 ZFPM1 SPI1 BATF3 COL4A3 RORA GATAD2A ARHGAP6 CSRNP2 PARD3 CTNNA3 CD151 KRT18 ZIC3 IBSP NCOA3 MEF2D REL DAG1 BSG PITX2 EPHB4 CTTN CLDN7 TP53 NCOA2 TJP2 NFYA MFGE8 ARVCF BCL6B CD44 GLIS2 SYK HEY1 ARID2 RELN WHAMM COL6A6 TNC BATF BMAL1 ATF2 FOXO1 PKP2 PGR FGA CENPA THY1 THRA SEMA4D POU2F3 HES1 LAMA4 SOX2 DLG4 AOC3 FOXO4 INSM1 AJAP1 ITGAE PKHD1 ZNF274 NR2F1 ARF6 COL3A1 PPP1CA HSF1 SNAI1 SKIL SEMA5A TSC1 CDH9 FES ICAM5 RUNX2 PKNOX1 CEBPZ NTN1 RBPJ ITGA8 PTK2B HES6 NEXN PPARG ROBO2 THBS2 STAT6 KLF2 RXRB SELP COL6A1 S1PR1 EPHA2 TEK PARVA PTPRF TGIF2 ICAM1 ITGA9 ADAM15 CD209 EZR BCL6 LRRC4B CDH15 MAX NEDD9 TBR1 JUP MSN GATAD2B RAG1 CORO1A ISL2 PPARA CD47 PVR TCF3 LHX2 CDON L1CAM LAMC1 BCAR1 DR1 PROX1 APBA1 NPNT RET COL4A6 TENM1 TEAD3 DIDO1 CDH6 ACTN1 NPHS1 APC DNMT1 KITLG SMAD9 NFE2L2 ITGB7 CTNND1 NFATC3 PRKCA VWF CDC5L SAFB PCDH15 IRF7 ESR1 GATA6 RHOA RELA CCN1 KIFC3 CEACAM6 LPP PTPN6 ITGA4 ANXA1 VEZT EPCAM NT5E PAX5 COL17A1 ABL1 ITGA11 SOX17 ASCL1 ACAN CD96 FN1 EFNB1 PIN1 MAF POSTN CEACAM1 GP1BB RBCK1 EGR3 TBP BCL11A SIRPG LPXN PLXNB2 ITGB5 CEBPD FBN1 BAIAP2 PLXNC1 ENG PTPRK NRP1 ARHGAP5 ITGAV FOXL2 GATA4 IRF3 ARHGAP35 EGFR PLEKHA7 COL6A5 PARVB TWIST2 PXN NRCAM TGFBR2 SOX4 NFATC4 LIMS1 MYB PIK3CB ITGA7 CDH13 NFATC1 KLF1 CD226 TBX5 DST POU2F1 SATB1 JAM3 CDX1 LOXL2 PARVG ESR2 GFI1B ICAM3 SOX6 PKP4 CDH23 CSF3R CASS4 EPHA3 SHC1 MYC SORBS1 LAMA1 FERMT3 HMGA2 IRF4 EGR1 RARA TEAD2 ICAM4 DLG1 PKN2 PPARD ZIC2 ANXA2 TNN VCAN NID1 SALL1 ELMO2 FGB FLI1 TJP1 UBASH3B SOX1 NR5A2 NFE2 KLF4 DPF2 TGFB2 IRF5 CD9 APP ADAM17 RUNX1 PTPRS ZAP70 VEZF1 CXCL12 CSRP1 FER TAL1 AR CD2AP NFKB2 JUNB EDIL3 FOS CCL4 PECAM1 FOXP3 BHLHE40 CD1D ITGA2B ADAM12 NME2 XBP1 GLI2 HSPB1 TP73 SOX9 DDR1 POU5F1 NKX3-1 NFIC COL6A2 PAK4 RHOB IGDCC3 PODXL IRF1 NFATC2 FOXC1 SRF FOXK1 ELK4 AXL LIMS2 ATF6 EFNA5 SELPLG HOXA2 LMLN PKP3 LAMA5 MCAM TCF15 NR1H4 ITGB8 YY1 PKD1 ZBTB17 CD24 IRF2 ZYX GATA1 GTF2B WT1 THBS4 TLN1 TIAM1 ETS2 ADGRV1 SIRPA SORBS3 MAZ ZNF37A CORO2B NR4A2 ZNF384 FERMT1 DLG5 TWIST1 SOX13 SELL TLN2 OBSCN CYFIP2 FGG ACTN2 ITGA2 CD40LG EGR2
Column: mmc3.xlsx-B_-Adh_ass_scDEGs-Ensembl_ID; mmc3.xlsx-B_-Adh_ass_scDEGs-Gene_symbol
Caption: Supplementary material

Genes (717): PSME1 PRDX2 ATG5 ELK1 ALCAM COL3A1 ZFPM2 COL17A1 ITGB6 COPA CDK4 PIK3R2 ATG101 YWHAQ TAF10 SOX4 PSME3 CTCF MEAF6 RPS7 COPS6 TNNT3 NCOA3 RPGRIP1L PSMD12 IFNGR2 CREB1 PSMB6 TNC COL6A3 TNFRSF21 UBE2T RPL39 ROBO1 PPIA CCNB2 CENPL ATP6AP2 TMED10 FAAP24 PARK7 BCL10 RPL8 DNMBP YWHAZ CCT2 DTYMK CDH17 YES1 ENO1 E2F3 SEC61G PA2G4 KLF5 B4GALT7 MSN PSMB3 MMP7 ANLN XBP1 SPINT1 GTF2H3 ATIC PGR SNTG2 COMMD3-BMI1 PECAM1 FBXO45 GALNT16 DDB1 HNRNPC SLC16A3 ATF1 RPL36A SMARCB1 BET1 ELAVL1 MYL7 COPS5 ACKR1 BCAP31 CENPM RHEB ACTG1 POLR3C DAP3 RYR2 PVR SYK DIAPH3 RNASE1 PLA2G4B CTSB FAT1 CENPU E2F5 CENPI P4HA1 TCF12 MAPRE1 SUZ12 ACTN2 CENPP HSPD1 TCAP PSMD10 EIF4E SDC1 RAB8A CLDN12 RAB11FIP3 URI1 FADD MUC16 TYMS CD47 BHLHE40 SMARCC1 LAMA3 RPL28 CDC73 ACTA1 YY1 TCF7L2 ARPC1A GAPDH GALNT7 RPL12 H4C11 JUNB PLOD1 RMI1 ZIC2 PPP1CC EFNB1 NR3C1 RABIF MBD3 APBB3 CENPA RUVBL2 ITPA PKD1 PSMD3 BLNK SRPRB KIF18A PSME2 RAN MYB EZR CLTC LEO1 BACE2 MAPK8IP3 PSMD11 STAT2 COL5A1 NME1 USP18 PTGES3 SMARCA4 PARVB H3-3A RPL37 NEDD9 CAMK2A CA9 CDK5 FERMT1 POLR1B ACTN1 RPS15A CX3CR1 RPS8 NUCLEOLIN ITGAL PRMT6 FAF1 CDK7 SKP2 FSCN1 PCNA CTNNB1 ITGAM CPSF3 RPL29 HBP1 CCNE2 PKP2 PPM1G GTF2A1 XRCC6 TCF15 CDC42 RPL27A RXRB CENPT UMPS ARF6 DSG2 MSH2 PSMD8 APP PSMB2 CASP6 EPHB3 FZD6 TBL1XR1 REST HNRNPU ACTL6A GTF2E2 RPL31 TMBIM6 DCTN5 CDC25A TCF3 RAB3IP CD4 ITGB2 DLGAP5 RPL35 RUVBL1 CDH3 CENPN PRKCI OGT PTPRC CPSF2 CDH1 YWHAE ACTB MYL2 PPP2R5E CENPW CXCL9 CRCP POLR2E LAMC2 SUMO1 ITGB1 SEC61A1 DDR1 CHAD STAT1 FANCD2 HDGF GFPT1 FGF10 DTX2 PSMA4 BCR RPS16 RPS10 SET MYO1E ITGB3BP PDIA3 SYN2 PROX1 SOX10 RPLP0 H2AZ2 LILRB2 DCTPP1 AXL HJURP RPS11 CCT3 TGFB2 RPL38 DCK TSG101 SEMA5A PLEK MMP15 TPX2 PPP1CA LEF1 NELFCD DNAJB11 MYH11 TFDP1 ADK ACP1 BIRC5 CENPQ LRPPRC PSTPIP1 GLI3 APBB1 CALR NDC80 DYNLT1 CCT8 KCNIP3 BMAL1 COP1 KIF23 H3-3B ADAM12 TGIF1 GNA14 RARG NR1H4 TNFAIP6 SGCG HMMR IQGAP3 CAPZA1 NMI SORBS1 CASK POLR2J SNAI2 PARVG PSMA6 SFTPC TFAP2C CCNA2 GTF2A2 UBE2I BCAN VAC14 EIF2S1 POLR2D VPS72 ITIH4 AJAP1 SRP9 RBBP4 KRT18 TGIF2 ANK2 BAIAP2 CANX COL1A1 YIF1A CENPK CDKAL1 CDCA7L TTN GMPS MDK EPHA2 GNAI3 PREB PSMB7 PAK2 EGR1 ANXA1 GALNT2 CTSD MRPL13 LAMB3 POLR2K LOXL2 GATA2 NOX4 CDC5L CHD4 KDM1A ITGAV H2AX HNF4A POLR2H PKP3 DR1 CLDN7 IFIH1 EFNA4 NRAS PPP1R8 CENPO DBF4 BCL11A RPL24 TCP1 SND1 COL4A6 FLI1 RPL19 NOLC1 OBSCN MYCBP TIMELESS TAF1A POLR1C SAP18 CEACAM6 CCL4 BRCA1 MED1 TJP2 TSPYL2 CTNNA1 OAS3 ZBTB33 RPS20 PPP1R3C GALNT1 RAD23B PLAU PSMD14 HSP90B1 METTL2B EPCAM TRRAP WBP11 OIP5 MYL9 EPHB2 CDC25C IPO7 DGUOK NID1 MCAM RPS3A KHDRBS1 GTF3C4 EPHB4 NTN1 NKX3-1 KPNB1 RPL18 DAG1 FOXO3 CD44 ETV4 POMK MNAT1 SPN CDX1 POLR2F H2AZ1 ADSL NR5A2 PFDN6 PSEN1 UCHL5 PSMC4 TAF1B EFNA5 PSMD5 NUP62 MAP2K6 LIMS1 NCSTN PSMB4 ACTR2 PDIA6 RBX1 ACTR3 GLI2 RBL1 MYC CCT4 APOC2 KDELR3 SMAD1 PLK1 RPL15 ISG15 DPP4 TXNDC9 CEACAM1 RTCB RPL35A BECN1 HSPA4 SDHC SLC7A11 DRAP1 AIFM1 EDF1 RPS29 TCF4 HCK JAM2 IL1B PTK7 MCM7 AP5M1 ODC1 CDK1 ATAD2 MMP9 PARD3 IBSP TRAF4 C1GALT1C1 RPS9 THBS1 PSMF1 CASP3 B3GALT6 SOX17 HYOU1 CCT7 CD276 BANF1 MFGE8 TP53 CANT1 RPS24 RBBP8 ADAMTS8 POSTN RRP1B TOP2A CCNB1 EXOC4 GTF2E1 BRD7 PHB1 PTPN6 MYL12A PSMB5 ITGA5 PSMB1 NPNT MPZL1 STIP1 ANXA2 CD2AP POLR3K PSMA2 LDHA THOC3 SOX9 EZH2 CENPH COPS8 H2BC12 NUTF2 ITGA3 GALNT4 TREM2 APH1A TRIP6 SMARCE1 RPL27 RBPJ RPAP3 SPP1 ITGB8 HSD17B10 AURKA TGFBI RAB7A ASCL1 RPS10-NUDT3 TAF7 RPL17-C18orf32 TGFB1I1 RAD21 APRT SERPINH1 SMAD5 GH1 COMP THBS2 F11R CXCL10 RAB4A S100A2 SPON2 MEF2A KPNA2 PSMD9 SUMO2 H2BC12L GALNT10 PSMC2 MAPK6 MFAP2 POLR1A PRMT5 TCEA1 CHPF2 VIP ADAM8 CBFB SSR1 RPL36 RXRG CHPF FOXO1 RAC1 ACADVL SMAD9 STAT5A PSENEN COL6A2 DNAAF10 HELZ2 FOSB MYH6 MANF ITGA11 JUP OAS1 PDGFRA EIF6 SHCBP1 BLM SHC1 ZNF217 BUB1 FANCF YEATS4 LMNB1 CD151 LPXN CFL1 HDAC2 ST13 RPL30 NFYA RPS2 HEY1 PALLD RBBP5 NT5E FZD7 EDIL3 RPS18 IRF6 PPP1R11 ETV5 RPS13 CLDN4 EFNB2 UBA52 UBQLN1 IRAK1 ITGB4 NR4A1 ITGA2 ZEB1 COL7A1 MYL1 FOXM1 LMTK1 ERCC2 CCT5 CDH11 DPY30 POLR2G ARPC3 PRDX1 HLF CHEK1 CDH2 CD93 CDCA2 MUC4 HUS1 TRIM28 H1-0 POLDIP2 EFNA1 CD2 RPS4X IFI6 RPL6 PGRMC1 MYO1G RAC2 GPS1 STAG2 LSR SMC3 IRF5 PSMA7 CDT1 CDKN2A RPS21 NFATC1 ITGAX DIABLO G3BP1 ADAM10 FIBP RACGAP1 TP73 RPS19 HSPA5 PDRG1 CREB3L4 FOXP3 IRF2 IFT52 SMC1A LAMC1 TOMM40 CD24 LYN EPB41L3 AJUBA PPP1R1A RSPO3 VCAM1 RPL37A CSNK2A1 PLXNA2 MYDGF DSP ICAM1 HDAC1 TBP NPM1 GATA3 PSMA5 RPS17 VEZT
Column: mmc3.xlsx-E-_Adh_ass_scDEGs_interactors-Ensembl_ID; mmc3.xlsx-E-_Adh_ass_scDEGs_interactors-Gene_symbol
Caption: Supplementary material

Paper: PMC10189096 (part 2 of 2)
